Paper: PMC7788106
Gene lists read by software from the paper's tables and supplementary files (Rummagene). Names were converted to human gene symbols, whatever the organism studied; row order is not kept.

Column: mmc1.docx-2-Atom
Caption: 2020 TRYPT-Heliyon REV-MS FINAL Supporting Document
Genes (9): C2, C3, C4A, C5, C6, C7, C9, PLAC8, SUPT20H
